Paper: PMC12746508
Source: Rummagene, which extracts columns of genes from supplementary tables. Genes are given as human symbols even where the study used another organism, and not in the table's order.

Column: fmolb-12-1685975.nxml-TABLE_2-Gene
Genes (15): SIRT2, HDAC6, HDAC3, SIRT3, HDAC1, KAT5, KAT7, TRIM33, EP300, HDAC8, HDAC2, KAT2B, KAT8, SIRT1, KAT2A
